Gene lists read by software from the paper's tables and supplementary files (Rummagene). Names were converted to human gene symbols, whatever the organism studied; row order is not kept.

Genes (11): TYMS, RHAG, PCLAF, MPO, DDIT4, ENPP2, MAFF, TGFBI, CCL3, SLC39A8, RRM2
Column: 12920_2020_Article_771.nxml--ID
Caption: Based on absolute fold change ≥**1**  List of top 10 DEGs ranked by the absolute value of the fold changeSLC39A8RHAGDDIT4MPORRM2CCL3TGFBIMAFFTYMSENPP2KIAA0101

Genes (108): LSM5, PTTG1, MCM6, TTK, TNFAIP3, RRM2, CCNB1, MANSC1, CCNB2, SCD, KIF2C, ENPP2, ATAD2, AURKA, H1-0, RHAG, UBE2C, MT1G, FRAT1, FEN1, NME1, NDUFS5, CTSL, E2F8, CD24, GINS2, STAT4, RAB13, MCM2, TYMS, RCBTB2, MT1H, TCEAL9, CD69, SLCO4A1, PRG2, CCL20, MT1F, PCNT, NNMT, CCNE2, KIF4A, TFDP2, MAFF, KIF11, TPX2, CLEC7A, CDC20, MCM4, EBI3, CDKN3, SNRPG, PCLAF, FGL2, HMMR, AREG, BTG3, RAD51AP1, KIF14, CEP55, MAD2L1, CD302, TGFBI, CKS1B, NUSAP1, SHCBP1, RPL10, NEK2, TARS1, MT1E, SLC39A8, MELK, EMP1, DDIT4, HSPA6, SDC4, AURKB, BUB1B, RGS2, ZWINT, CPVL, CCR2, PRC1, CCRL2, RACGAP1, JUN, TOP2A, CENPU, RPA3, RGS1, RAD51, COX7B, CENPF, CENPA, RGL1, MYL6B, COX6C, FABP5, ADGRE3, CCL3, POLE2, CKS2, MPO, NUAK2, TFRC, KNL1, PSMG1, MT1X
Column: 12920_2020_771_MOESM1_ESM.xlsx-S1-Table_S1_List_of_108_up-regulated_and_down-regulated_differentially_expressed_genes; 12920_2020_771_MOESM1_ESM.xlsx-S5-Table_S4_Feature_importance_scores_of_the_108_DEGs_estimated_using_10_runs_of_10-fold_cross-validation_procedure; 12920_2020_771_MOESM1_ESM.xlsx-S6-Table_S6_Feature_importance_scores_of_the_108_DEGs_obtained_using_single_run_of_10-fold_cross-validation_experiments
Caption: Based on absolute fold change ≥**1**  Additional file 1. Supplementary Tables S1-S4

Genes (8): PRG2, AREG, STAT4, DDIT4, MT1F, TNFAIP3, COX7B, ENPP2
Column: 12920_2020_771_MOESM1_ESM.xlsx-S7-Unnamed_5
Caption: Based on absolute fold change ≥**1**  Additional file 1. Supplementary Tables S1-S4

Paper: PMC7453705
